Paper: PMC11114141
Source: Rummagene, which extracts columns of genes from supplementary tables. Genes are given as human symbols even where the study used another organism, and not in the table's order.

Column: ijgm-17-2223.nxml-Table_2-Gene
Genes (7): ZC3H12A, GAPDH, ATF3, JUNB, CCL4, CCL3, KRAS
